Paper: PMC13776542
Source: Rummagene, which extracts columns of genes from supplementary tables. Genes are given as human symbols even where the study used another organism, and not in the table's order.

Column: 12909_2026_10227_MOESM1_ESM.docx-0-Scenario
Genes (15): PSMD1 RPS13 RPS15 RPS16 RPS17 RPS18 RPS19 RPS20 RPS21 RPS23 RPS24 RPS25 RPS26 RPS27 RPS5
